Source: Rummagene, which extracts columns of genes from supplementary tables. Genes are given as human symbols even where the study used another organism, and not in the table's order.

Genes (36): RPS18, RPL12, TGM1, GSDMA, ARGLU1, CAPZA1, DHRS4, CD151, SNRPD1, PSMB1, ATG5, SERPINB13, HSPE1, CKB, PRDX3, VNN1, DAD1, FKBP3, RPS24, CAVIN1, H1-0, ETFA, A2ML1, TARS1, PAFAH1B3, PLIN4, CCDC47, CHTOP, PSMB3, SSR1, PSMB5, CARS1, KLHDC3, PPIB, CTSD, TPI1
Column: Table_3.xlsx-Control_only-Gene

Genes (1323): DENR, SMC5, CKAP5, MID1, IL18, NRDC, ERCC4, EDC3, PHC2, GPALPP1, TRADD, SAP30BP, TAGLN, PSMF1, RPS27L, CHERP, RELA, NUDT21, MCU, DCK, SLC25A15, TRMT6, SRPK1, SMC1A, PPM1G, MED23, MED30, CAMK1, POGZ, RNASEH2A, ARIH1, ACTR1A, NOSIP, NT5C2, CDK19, TOR1B, SPEN, FOXA1, UPRT, KIF5B, KIF4A, TFG, SUGP1, RBM15, BRD2, TOPBP1, FERMT1, TTC27, AP3D1, RANBP1, ZNF281, LRRC40, PRRC1, AGPS, AKAP8L, BRCA1, SAP18, YARS2, NSL1, FLII, DDX52, DDX54, DHX29, RNF40, PAIP1, PHF2, USP39, EIF6, TARDBP, UFD1, XPO7, PYROXD1, TLR3, CMTR1, NAT10, PPP1R10, CLIC1, SMARCA2, RRM2, RPL34, PLIN3, ZYX, SFXN3, SND1, GATA6, DDX47, CTBP2, SMARCAL1, FH, SUPT16H, EBNA1BP2, SS18, TAF15, ELOVL7, RBM4B, POLD1, RNGTT, YY1, ARID1A, CENPI, MAIP1, CBX1, PSME2, KIF2C, GNL3L, MBD2, CYFIP1, RBM12, TUBGCP2, ERBIN, RNPS1, RTF2, RRBP1, EIF3H, PFN2, SPTLC2, ITGB1, LIMA1, NOL6, POLDIP2, AKAP1, TES, PML, PCCB, MED25, UCK2, POLR3G, SEC16A, GOPC, UPF2, BCLAF3, CENPU, RFC1, NCAPD3, PPIG, CASP6, JPT2, SUGP2, DOLK, KLHDC4, CPSF3, MAP3K20, ESCO2, BAG6, AK4, GLMN, THAP11, PNO1, BCKDHB, PELO, MSRB3, HBS1L, TP53, SEC61A1, RBM6, SLC25A22, SPAG7, ASPSCR1, CDKN2B, TXNL4A, FTO, RBMS1, PTPN12, SNRNP200, NCOA2, URB1, RTCA, NUDT9, PAXBP1, NSD2, CGN, RPF2, PRKCA, PPP6C, SNRPE, ORC3, BRIX1, LIG1, DENND10, LDLR, ARFGAP1, S100A4, PDLIM7, GSPT1, CDC37, SMU1, FMR1, LONP2, ATP13A1, ZNF148, RCOR1, STXBP2, MMS19, GNL3, CIC, AP3M1, SCFD1, ZNF593, PNN, PRMT1, GGCT, RNPC3, BID, LUZP1, SCAF4, WDR5, GPATCH8, ATE1, ARL2, VMP1, LSM12, PSME3, MKRN2, PLS3, EMD, POLR1E, XPOT, HDGF, RFC5, CBX8, KATNAL2, STT3B, RBM3, NMT2, CDCA2, EIF1B, POLR2B, MASTL, NELFE, HGS, JUN, GLRX3, CSK, ZC3H11A, ELP4, PAPOLG, HDDC2, CHRAC1, MTOR, EZH1, ANO1, GATA4, NUP85, MTA2, NUP98, MACF1, BOP1, LDLRAP1, HSPH1, ZNF598, STOML2, BCAR1, PLRG1, LSG1, CLINT1, PRRC2C, BMI1, ACTL6A, WBP2, OIP5, TACC1, LANCL1, TOX4, RSL1D1, GNPAT, ABCG2, CDYL2, TAP1, NDUFA10, EWSR1, MARK2, PUS1, FOXJ3, WTAP, TUBG2, POLD2, RPA2, MEMO1, MAPK1, ZNF462, TRIM28, RTN3, GSK3B, PDAP1, IER3IP1, VBP1, DOHH, MSANTD2, CDK11B, MED1, PARP12, MAPKAPK2, PPP2R5D, ATXN2, CASP3, ATAD1, TBCB, TRMT1, MT-CO1, HSDL2, SRSF5, UBFD1, SMC3, PGM1, ZNF207, FBXO22, CENPV, TAX1BP3, AFG3L2, NDUFA9, DLGAP5, SPATA20, TK1, RBM8A, THOC2, PCBP4, XIAP, TSR1, SETD1A, SPAST, NEK1, FBXO38, RTRAF, TOM1L1, USP22, ARHGAP21, WAPL, EIF3M, PPP2CA, ZZZ3, PPP1R2, BHLHE40, U2SURP, TOR1AIP1, CDC73, BUB1, GNL1, SCEL, CDC40, NUSAP1, SUGT1, MAP1B, SON, CRK, EMG1, FOXK1, ERMP1, SLC35B1, WASHC5, CHD2, BUD23, CARNMT1, INTS4, SMN2, PTGR3, GTF2F2, LRWD1, PPP4R3B, HEATR6, GTF3C2, RAP2C, AAMDC, PSMD10, FHL1, ELP1, DHX40, PSPC1, CTNNBL1, ITPK1, ZRANB2, BAIAP2, MGST3, RAMAC, KDM1A, KATNBL1, NFYC, CBX3, QARS1, CWC15, ORC2, POC1A, MORF4L1, SURF4, PPP4R2, IMPDH2, PDCL3, ATRX, TRIM33, TRA2A, NMRAL1, LENG8, DOCK7, PCYT2, EED, PSIP1, ARNT, KIF20B, RAD54L2, MEAF6, RANBP10, SEH1L, AFDN, METTL26, NUP155, ZMAT2, MRE11, ST13, GTPBP1, NCAPD2, GTF2H1, CHEK2, RPS21, GPS1, DBNL, TMEM43, ATF7, UFC1, SNX2, ATN1, STON1, LRCH3, ECPAS, PRKAA1, JADE3, MED14, HMOX2, CDC37L1, IPO4, MIS18A, EIF4E, MON2, SNRPC, PRKAG1, CWF19L1, SRA1, IFI16, TRAM1, SCYL1, PUF60, EPB41, PPP2R2A, TPRKB, CGAS, KAT7, XRN2, LMNB2, CSRP1, CEBPB, PAFAH1B1, WDR77, BAZ1A, CSTF2, WAC, DNAJA2, PRPF6, TIGAR, ABR, GATAD2A, MBD1, YRDC, PAK2, TBL3, SF1, SEC31A, CKAP2, SNX24, USP5, NUBP2, DYNC1LI2, ABCF2, MYADM, CHD1, SLC25A17, TNPO2, LAP3, ESYT2, IFIT5, RPRD1A, CHTF18, CLP1, HNRNPLL, KPNA5, MED13, LIG3, SLC12A4, TCF3, AARS1, AP3B1, DUSP3, GEMIN8, UBA3, ALKBH5, PTDSS1, NUCKS1, TSLIG3B, WDR18, PTPN2, MDN1, NPLOC4, GPATCH11, SIN3A, DDX41, PQBP1, CWC27, USP34, TTC1, RFC3, MNAT1, SELENBP1, ZMIZ2, PLOD3, TMEM147, CCDC97, SCAF11, PES1, LYAR, BYSL, DNAJB4, RALY, NCOR1, RRP1B, CDC20, PREP, RBBP5, ALYREF, SHCBP1, STAM, SRRM1, ZNF75D, NEDD4L, BAZ2A, CLASP1, PPWD1, MECP2, WBP4, IL1RN, ATPAF2, KIF22, GTF2E2, GATAD2B, SETD2, SCD, BAZ1B, FOXC2, CNBP, TANC1, TJP2, YES1, MPDU1, RBM45, SLTM, LAS1L, ZNF638, MTPN, STAP2, DSN1, SHQ1, CDC5L, IMMT, MYEF2, SAMHD1, TERF2IP, TFIP11, POLR1F, UHRF2, TLE4, RAB9A, SFSWAP, DICER1, PRP4K, WDR76, TRIP13, IDI1, WDR45B, WDR55, SP1, PGAM5, PSME3IP1, TASOR, SMC2, PCID2, MAPRE1, ACAA1, SLC75A1, BRWD3, PHF5A, OTUD4, LONP1, WDFY1, NUBP1, MVB12A, GFM1, LLGL1, MAP7D1, UBR5, SMARCD1, YTHDF2, SDHA, MPG, UPF1, AKT2, RBM42, BRD1, PFAS, MKI67, SNRPB2, RNF113A, CPSF1, DTYMK, CIAO1, LSM14A, HSDL1, CENPM, ISYNA1, SEC24A, AIFM2, PUM2, PPP5C, ARL8A, SF3A1, YIPF5, BRF2, BPTF, DIS3, CELF2, MED17, PRPF38B, CSTF3, RIF1, SQSTM1, VTA1, TXLNA, SEC13, NFATC2, TAF2, PDCD5, UTP15, DPH1, TMEM38B, DIPK2A, G6PD, ATR, XPO5, UBE3A, LRRC47, API5, SKA2, DNAJC9, CTBP1, RFC4, TEX10, TCF25, GCN1, MELK, EEFSEC, MTCH2, RBM27, ANP32B, PPP4R1, SPTAN1, RAP2B, FTSJ3, PARK7, HPF1, ZNF512, CDK7, LSM6, RAB3A, STAU2, MYO6, USP10, RRP1, SMURF2, SAMD4B, PVR, ELOVL1, PPHLN1, ACAT1, RPRD1B, TTL, KRTCAP2, OGT, TDP1, BCKDHA, PPIL2, HSF1, CTSZ, ADO, MCMBP, AKAP17A, CCDC141, ADPRHL1, TRIR, AURKB, WDR3, FNDC3B, PPFIBP1, PCF11, ZC3H4, OLA1, SNX17, BOD1L1, TJP1, NUP160, FOXL2, AIMP2, RRP12, GPX8, CRYBG1, AHCTF1, GPKOW, PHF6, RAB31, LANCL2, PIAS4, TCF12, SMNDC1, USP15, DPF2, NSUN5, PSMD7, RPS6KA4, PDLIM2, AFF4, POLA1, ELOC, DGCR8, ZC3HAV1, SP110, KRI1, WDR26, DNMT1, UTRN, PALM2AKAP2, PHPT1, ANP32E, ALDH1A3, SHTN1, ATL2, NFATC2IP, SERPINB6, TUFT1, CMAS, BUB3, NOP58, DNTTIP1, PPP1R8, PRPF31, DNAJC8, TRAP1, POLR1G, ASF1A, MX1, NCBP1, RBM47, ITPA, COBLL1, RNF25, OTUD7B, GNA11, SSRP1, GRB2, KDELR2, PMPCB, MED4, RAD21, CRKL, ARMCX3, PAK4, SF3B4, WDR33, AP3S1, SUN1, CNNM4, COPZ1, PTPN11, RAD23B, PSMG1, CDKN2A, NUP133, CNOT1, AKT1, THOC1, SNW1, CRNKL1, CCNK, ASH2L, JUND, MLH1, GPD2, MPC2, TPPP, CCNT1, RTCB, RNASEH2B, GRPEL1, CTNND1, NUP205, NOP16, RBM12B, DDX24, CIAPIN1, FIP1L1, LARP4B, OTUD5, ADSS2, CLASRP, MTREX, TLK2, RIPK2, EPHX1, ASMTL, FAM50A, NXF1, EAF1, PXN, TMPO, PRR12, SNX18, FASTKD2, CTDSPL2, UBR7, CPSF2, PTPN1, BBX, STEEP1, SNX9, NBR1, SPTLC1, SRP72, FEN1, TOMM40, CYRIB, FOSL2, LEMD3, RBM5, RCC2, XRCC4, KIF1A, TERF2, CUTA, SPATS2L, LIMD1, NTMT1, FANCI, AAAS, EAPP, SYMPK, UBP1, SRP68, TXNL1, AP2M1, TBCE, DRAP1, CD34, SARAF, MPHOSPH8, CSTF1, DNAJC10, IGF2BP3, RPP30, HELLS, PRUNE1, DCUN1D5, UBA6, LARP4, NOP2, DCTN6, RASA1, UBXN1, VPS29, DHX8, RBPMS, MAGOH, LPP, SLC1A5, DIAPH3, CPT1A, RBFOX2, HNRNPC, MAP1S, FOXJ2, RECQL, ITCH, UBE2E1, SLC31A1, LCLAT1, RBM4, P4HA1, BCCIP, UNC45A, UBXN2B, TIMELESS, EHMT1, CLPTM1, ICE2, NFIC, MAFF, RNMT, MYO1E, ZC3H14, PRCC, SYNPO, CETN2, PBK, CACYBP, PRMT3, RPL29, NFS1, TRMT2A, PEF1, NAA10, CPSF4, BAG4, MAPK9, ABCF1, DUSP11, ERCC2, ANP32A, CHAF1A, FN3KRP, ERCC3, TOP3A, CARHSP1, SMARCD3, PRPF40A, DAP3, AHSA1, CCDC86, NACC1, CCDC6, RAB21, NT5DC2, SMARCA1, RAB27B, STAT5B, DROSHA, PRMT9, RECQL5, NXN, CUX1, ADARB1, VAPA, USP3, DAPK3, FKBP8, PYCR3, GNA13, FERMT2, CTTNBP2NL, GEMIN5, FOSL1, PIAS1, DYNLL1, PUS7, KHDC4, NCOR2, MIF, WDR44, NELFA, JMJD6, NSRP1, PRPF8, EI24, ZFAND3, THOC3, AAR2, HEXIM1, RBBP6, PRPF4, NCLN, PIP4K2B, AP1S1, GLYR1, PGP, RING1, KIFC1, NUP210, CWC22, KPNA3, MED19, POLDIP3, CTSB, XPO6, EPB41L5, MEIS3, UGGT1, KANK1, AUP1, CENPT, PRPF18, PPAT, CDCA5, ARHGAP18, NUP50, FKBP4, LPCAT3, NCAPG, RAB34, MDC1, CPSF6, CPEB4, MIDEAS, KIF23, METTL16, COIL, NAF1, WBP11, NSF, UBE2A, LPCAT1, GPSM1, MYDGF, BRD7, USF1, TNS1, CD46, CCNH, RANBP3, CTU2, CGGBP1, QSER1, TBL1XR1, ARL1, MICOS13, CIZ1, DBR1, VIRMA, ESYT1, MOV10, EZH2, ING2, SLC25A1, FNBP4, CENPP, TOE1, SNRNP40, RDH11, SLC4A1AP, NEDD4, RAD50, NVL, HAT1, SLC16A1, PAPOLA, RPRD2, GSK3A, PPP4C, GGACT, RAVER1, TBCD, NEDD8, GART, ARHGAP29, MAK16, MMAA, RBM22, CENPC, USP36, CDIPT, NRAS, TEX15, SEC24C, MAGED2, CDC27, PPP1R14B, UFL1, MVD, NR2F1, CAPRIN1, EIF4B, WDR43, EPHA2, NEK9, KDM1B, SMAD2, PRPF19, FOXK2, AP1M1, NUP188, NHLRC2, PIWIL4, DYRK1B, SEC23B, CDKN2AIP, ATP5PD, SLC29A1, PPA2, DIDO1, LSM3, GEMIN6, CD2BP2, VKORC1L1, PHF3, TSSC4, PPP1R12B, QRICH1, RIN1, SRM, CAMK2D, RRAGB, NCBP2, COPS2, MRFAP1, TSPYL1, WASHC4, INCENP, DIAPH1, EXOSC10, TIA1, TPPP3, STK10, HSPA12A, ATP5MF, RAB32, SLK, PBDC1, ZBTB7A, SAE1, OGFR, TXNDC9, PKP2, NOC4L, GSTO1, PRKAR2A, CYSRT1, NELFB, CAST, ERI1, ZC3H13, INTS10, HMG20A, PAK1IP1, TMEM33, MAP2K3, EFL1, SRSF6, RFX1, POLA2, NCOA1, HADHA, NCOA3, MPLKIP, SF3B6, TAF6L, CLK4, PHIP, PAWR, PFKFB3, CHEK1, FOSB, PUM1, CEP55, VAPB, PAPSS1, SF3B2, DEK, ATOX1, MT-CO3, ARHGEF2, USP48, ANKLE2, BAG1, VPS37C, GTF2I, PPP6R1, POLR2H, USP4, HMGB1, SSBP2, RHOG, TTLL12, STAT5A, FRG1, EHMT2, PPFIA1, TIAL1, NMD3, DNAJC7, CPSF7, PMM2, AGO2, UBLCP1, TP53BP1, UBTF, TRMT5, NUDCD1, SMAP2, EFTUD2, ZNF787, CMPK1, SMARCC1, SMARCE1, HDAC8, TWF1, CMSS1, YAP1, AXL, MARS1, MCM10, THUMPD3, RXRB, MAPK14, COPS3, ZNF609, NFKB2, HID1, MEPCE, EMC1, BIRC6, RBM26, CHORDC1, SUCLA2, ADPRS, SF3B3, ATG4B, PRC1, N4BP1, HCCS, GNB4, UCHL3, TCERG1, PHAX, LXN, NOL4L, XRN1, ZFP91, MTA1, SH3RF2, PTPA, DHX38, PRKCI, MIER1, CUL2, NXPE2, AHCYL1, RAB11FIP5, PMS1, DSC2, MSL3, COPS4, CISD2, KPNA1, ARHGAP42, EXOSC3, ATXN3, KPNA6, LBR, TRIP6, FKBP1A, BCORL1, ELOA, PKN2, LRRC1, ARFGAP3, RACGAP1, APIP, ABHD11, CCDC25, NCKAP1, SOX9, TPX2, RPA3, DNM1L, TXLNG, ATXN10, NOL11, KIF1C, TOR1AIP2, MYLK, TGM2, ZFC3H1, TIMM50, WDR82, AKAP8, APRT, PARP14, GTF2E1, SLC16A3, CKAP2L, MPP1, TEAD3, SF3A3, SNX1, UBE2J1, NUFIP2, ATP2A2, PTRH2, HMGN5, GEMIN4, SRI, FBXO7, DNTTIP2, GTF2B, NUB1, C2CD2, RSL24D1, CORO2A, EP300, NAE1, SUZ12, SHC1, CREB1, IWS1, TSLIG3A, ILKAP, CDCA8, WDR70, HACD3, RBM15B, RPA1, CTCF, HDGFL3, TNPO1, HCFC1, BOLA2B, PLS1, EDC4, GTF2F1, TTC19, FAM120B, CIRBP, RBM17
Column: Table_3.xlsx-H2B_only-Gene

Genes (828): DDX1, PRDX1, TPM3, DDX42, PSMC4, TUBB, PSMD3, PDHB, PGK1, CDK13, H2BC15, CARM1, SMARCA4, DSTN, PSMA7, RHOC, EZR, TOP2A, SRPRA, UCHL1, NCBP2AS2, TUBB2B, RPL4, HSPA5, VARS1, PCBP1, HNRNPU, RPS4Y1, MINK1, SF3B1, HPRT1, HDLBP, MYL12B, BZW1, RBM14, RAP1A, PLOD1, MICAL2, PSMA3, MORC3, GSTP1, ACADVL, VKORC1, KRT80, HDAC1, ELAVL1, EEF1A1, LASP1, PSMD8, UBE2V2, RAB13, MYH10, SAR1A, CSTB, CSRP2, CALU, PSMD11, CFL1, S100A10, MCCC1, RAB1A, PCNA, TUBB4A, SLC25A24, TCEA1, MDH2, DPYSL2, LLGL2, HSP90AB1, ACSS2, SRRT, TOP2B, HSPA4, COPG1, NUCLEOLIN, EHD2, IDH3B, ACTC1, RPS4X, COPG2, TRA2B, RPS6KA1, PARVA, AP2S1, EIF3A, NNT, GOT2, RHPN2, HSPD1, HNRNPF, RPS16, CAPNS1, TRIM47, PPP1CA, DHX36, RPL30, TLK1, ATP5F1B, RPL7, AHNAK, HEATR3, NIBAN2, RPS9, TM9SF3, RAC1, RPL13A, PA2G4, CAPG, RPL23A, VWA5A, DYNC1H1, UGDH, RPS15A, H2BC8, PHGDH, RPL17, RAB10, CASP14, MSN, MTHFD1, NELFCD, PPIL4, OPA1, KPNA2, IDH3A, WDHD1, TLN1, CCT8, PSMA4, NARS1, YWHAQ, PPP6R3, MTHFD1L, SLC25A12, ARPC3, CHD7, PSMD6, RPS7, ARID1B, GNAI3, RPL11, CNN2, FLNB, CDK9, GRWD1, DDX3X, PARP1, SLU7, EEF1B2, SPDL1, EIF3G, SAPCD2, VIM, UBA2, TIPRL, PGAM1, SMARCC2, RPS11, XRCC6, CTTN, HNRNPH1, ACTG1, PLEC, APEX1, DDX21, LDHB, RBM10, EIF4A1, RPL28, RPS28, NOM1, RPE65, UBA1, EIF2S3, NME2, DARS1, RPL35, HNRNPDL, MED12, DUT, TFRC, IQGAP1, MCM5, RPS6KA3, EEF2, MAP4, HP1BP3, LDHA, DUSP19, SRSF2, RAB12, H2BC12, ACTB, RAB1B, ATP6V1H, H1-3, RPS6, SFN, RPL5, RPS17, VDAC3, WARS1, SBDS, RPL37A, TKT, RPS10, NUDC, PHLDB1, RAB7A, SUPT5H, RACK1, SMG8, EIF3F, RPLP0, ANXA6, ACTN4, NASP, RAB8A, NMT1, OTUB1, PTBP3, ARPC4, HNRNPR, SLC25A5, TMEM109, PRKCSH, NAA15, PDCD11, TBC1D31, YWHAZ, EIF4G1, VCL, HSPA9, STBD1, VPS26A, UBE2M, HNRNPAB, RPL14, BIRC2, EIF3D, RPL32, HUWE1, DBN1, ATL3, DDOST, KDELR1, SAR1B, EPB41L2, RPS12, MT-CO2, AHCY, PHRF1, RPSA, SUPT6H, RPL3, SERBP1, PDIA6, TMEM263, YTHDC1, NSUN2, UBE2L3, FAU, SUCLG2, ANXA1, DDX17, KRT19, BASP1, ANXA2, SSR4, TUBA1A, NUP153, CSNK2A2, SPTY2D1, PKM, EPM2AIP1, PSME1, NOVA1, SRSF9, NOP56, FLNC, LRPPRC, VCP, IARS1, PSMC1, CLTC, ACADS, GALE, TUFM, ACSL3, PNKP, LARS1, ACOT7, TBL2, PSMD12, EIF2S2, EEF1G, EEF1D, ADAR, RNH1, NIPBL, DDX46, PRDX5, SEC22B, THOP1, H2BC11, MAP2K1, ANKZF1, ARF6, TPT1, MTDH, PDIA3, EIF3E, BAG3, RPS8, CAPN2, MCM3, CCAR1, DRG2, DAZAP1, RPS2, HSPA1A, SPCS2, PRDX2, CDC42, SURF6, NAA50, SIRT6, FARSA, RAP1B, EIF3CL, PCYT1A, CRTC2, VDAC1, EPPK1, FSCN1, COPB2, IDH2, DDX20, U2AF2, RPL24, CRIP2, RPL7A, SERPINB12, TTR, BARD1, LGALS3, SAFB, RPL19, HNRNPA3, EIF3L, CANX, ASNS, USP14, PGD, HNRNPA2B1, PCBP2, DRG1, QKI, RPL27, SMCHD1, RAB14, HLTF, CDV3, MYH9, FASN, DSG1, NBN, RPL10, CCAR2, ZNF326, SRRM2, SYNCRIP, CDK5, HARS1, PTBP1, ANLN, SUN2, PBRM1, DDX5, ALDH18A1, PICALM, RBM25, KHDRBS1, ARPC2, FDPS, ARL3, SRSF1, POLR2A, SLC25A4, LGALS1, EIF4A2, NKRF, CASP8, HSD17B12, CCT5, ARCN1, FXR1, HNRNPK, RRM1, DSP, CALM3, EIF2B3, GNAI2, ILK, LMAN1, HSPBP1, OAT, TBC1D8B, NSDHL, ATP5F1C, GAPDH, RAB5C, RPS27, ABCD3, RNF20, ARL6IP4, CTPS1, MSH2, PSMD14, RRAGC, SNX3, AARSD1, PRDX4, PFKL, GFPT1, SFPQ, HNRNPH3, ASRGL1, ETHE1, THRAP3, ARL8B, MYBBP1A, AP1G1, PSMD2, TUBB3, RAN, ATP2B4, SRSF11, EYA3, STT3A, PTGES3, CBX5, SERPINH1, RPS20, CUL4A, ENO1, ZNF236, SEC61G, NCOA5, TCF20, ARF3, YWHAH, MCM6, SART1, SERPINB5, CDK4, UBE2D3, FAM120A, TXNDC5, ABCE1, RPL23, ILF3, CELF1, NUMA1, FBLL1, HYOU1, EHD1, FUBP3, ACO2, RRAS2, IPO7, SLC25A6, DLGAP4, PSMD4, PLOD2, SLC25A3, XRCC1, HERC6, RSF1, DDX6, RIOX1, PSMD5, ATXN2L, RPN2, HSP90B1, NSFL1C, KIF20A, PPA1, ZCCHC17, TOP1, CDK12, PC, ANXA5, SLC25A10, RPS27A, RPL8, SART3, TPM1, ATP5PB, SNX12, RANBP2, CLIC4, TNPO3, EIF2AK2, RRAS, TPM4, GDI2, ATP5F1A, STAU1, HSPA8, DHCR7, RBMX, OSTF1, CCT4, DNAJA1, YLPM1, H2AJ, HMMR, RPL18, GLOD4, VPS13C, PPP1CB, RCC1, GARS1, TECR, SMC4, PCCA, CCT2, RFC2, H2AC21, LMNB1, CCT6A, SPTBN2, FTH1, U2AF1, DDX39A, SAFB2, ZFR, MTA3, PPIA, AP2A1, PDHA1, SFXN1, CAD, PYGL, MYO1D, FN1, ACACA, MYO1C, LRRC59, SLC25A11, KARS1, RAB2A, TUBB4B, DHRS1, RPS3, BCLAF1, ALDOA, CWF19L2, OXSR1, ABCC2, FUBP1, CSDE1, CCS, CALD1, YWHAB, USP9X, ITGB4, PAICS, RAB18, RPS26, CAPZB, RCN1, AASDHPPT, TUBA4A, RPS23, USP7, ANXA7, ILF2, RAD51AP1, RPS13, KHSRP, FAF2, DDX31, PDLIM5, RPN1, UQCRC1, PFKP, PHF10, SMARCA5, SRBD1, NUP93, HSP90AA1, SRSF7, ARHGDIA, ETF1, IK, AGK, GALK1, NFATC4, PRKACA, BLVRB, LUC7L, STAT3, CP, PDCD6, TALDO1, EIF4H, ATP6V1A, CBS, DDX50, RPL10A, CCT3, GLS, NONO, IDE, SLC2A1, RPL21, GLUD1, PSMG2, ARF4, RUVBL1, LARP1, RPL6, ATP1A1, ANXA3, TRIP12, HNRNPA1, UBAP2L, XPO1, DPYSL3, RPL18A, RPL27A, RARS1, PCMT1, PDCD6IP, STRAP, TCP1, CCT7, SNRPN, EIF5B, MDH1, PDLIM1, GMPS, EIF5A, CYB5R3, EIF4A3, PPME1, SNRNP70, RAB6A, FLNA, KRT8, DDX18, TUBB2A, CDK1, PIAS2, HNRNPA0, ANXA8, HSPA6, PYGB, HADHB, MATR3, ANXA11, TSG101, DDX39B, NPM1, HOXB6, RPL13, AP2B1, CHD4, VASP, PPP2R1A, CLK2, PSMA6, RBBP7, CAPN1, RPS14, PRPS1, HNRNPUL2, FBL, TRIM23, EIF1AX, ALDH16A1, RTN4, ANO10, HSPA2, KDM2A, COPB1, ACOT9, CAND1, LMO7, CCDC117, PSMA1, PDIA4, PDS5A, SRSF3, CORO1C, SPTBN4, ANXA4, VPS35, CPNE3, MCM4, ADNP, CAPN5, IST1, GPX4, ZNF280C, NACA, DHX9, PCK2, HNRNPUL1, DHX15, TDG, CKAP4, ACSL4, PSMD13, ARG1, EHD4, EIF2S1, RPL36, TUBB6, SUCLG1, YBX1, PABPC4, PPID, GCA, CCDC50, PITHD1, CAP1, PARN, MYL6, MSH6, MBNL1, MYO1B, PSMD9, PLAA, HNRNPM, NIFK, RUVBL2, FUS, ABHD14B, FHL2, TRIM25, ACACB, VRK1, ACP1, ACIN1, UHRF1, JUNB, STAT1, SERPINB8, HK1, PSMC6, CDK6, LMNA, PSMA5, STRBP, EIF5, RPL9, RBBP4, AP2A2, ACTR3, HNRNPD, ACTN1, H1-10, COPA, MGAM, LARP7, CDK2, SRSF12, IDH3G, NTAQ1, ATIC, HNRNPL, HMGCS1, LUC7L3, JUP, RBM39, CSE1L, RPL38, EPRS1, GNAS, GMFB, NPEPPS, RPS5, P4HB, ACTR2, DDX19A, PSMC2, ETS1, EIF4G2, TXN, NOP53, GSR, MAT2A, TAGLN2, SSB, EPS8L2, YWHAE, PRR11, HNRNPH2, TUBA1C, MACROH2A1, HDAC2, NSD3, TWF2, H2AZ2, SNRPD2, MLEC, PABPC1, KPNB1, UBR4, UBE2N, PSMC5, MCM2, STAG2, RPL22, PHB1, RPS3A, HSPB1, MCM7, KMT2A, VAV2, IPO5, DBF4B, PSMC3, KRT18, FXR2
Column: Table_3.xlsx-Control_H2B-Gene

Genes (1256): UTP15, NRDC, ICE2, SMU1, HCFC1, CPSF2, CTSZ, JUN, ELP4, NELFE, CDCA2, CDCA8, PPP2R5D, SKA2, THOC2, NSUN5, MECP2, SF1, ATP13A1, TBCB, NSL1, CHD1, ECPAS, SUGP2, IER3IP1, CLP1, IMPDH2, ELOVL7, RFX1, AXL, STAU2, TEAD3, CCNT1, SLC1A5, ARL8A, PSME2, SYMPK, DNTTIP1, RRM2, UBA6, RTCA, ANP32E, CPSF6, RIN1, BCLAF3, RRP7A, RPL34, AFG3L2, USP34, MGST3, ALYREF, NCOR2, ARHGAP42, HNRNPC, NUSAP1, SF3B6, SARAF, POLDIP3, SPTAN1, NHLRC2, WDR3, PUM2, PYCR3, CD2BP2, PGAM5, SPAST, CDC5L, SF3A3, GEMIN4, OSTC, RPA3, SUMO3, PSMG1, CENPU, DIS3, SMARCD3, SF3B3, HID1, CDC37, PSMD10, CIZ1, ABCG2, ARL2, NDUFA9, HELLS, LANCL2, WDR77, TRAM1, RAD21, DNTTIP2, DIAPH1, CENPT, SCAF4, CCNK, BIRC6, RBM12B, CTTNBP2NL, TFIP11, ADPRS, LSG1, CSTF3, KPNA6, FOXJ3, CDK19, ARHGAP18, DPF2, RHOG, SSBP2, NAF1, WDR70, ARHGAP21, PDCD5, POLR2B, HMOX2, CNBP, ATG4B, LBR, CLINT1, S100A4, IFIT5, PRPF18, KDELR2, MVB12A, C2CD2, LMNB2, TOMM40, KIF4A, SLC25A17, MKRN2, PHF5A, CNNM4, ATP2A2, SEC13, MSANTD2, BCKDHA, PCID2, DHX38, DNAJC9, WDR43, NSD2, MNAT1, RAMAC, SNRPE, FKBP8, SAMD4B, MYO6, DYNLL1, OLA1, ANP32B, MOV10, CWC22, GTF2H1, RAD50, CDCA5, KIF1C, THOC1, ZNF598, ADPRHL1, CHERP, FAM32A, TSSC4, NVL, CARNMT1, YTHDF2, OGFR, OGT, MAPK1, SP110, PDLIM2, USP3, ANP32A, NUP155, NCBP1, AHSA1, FMR1, USP10, PRP4K, TOR1AIP2, ZMAT2, EHMT1, NAA10, HDAC8, HBS1L, RBM6, TK1, FBXO22, ERCC3, GTF2E1, SMG5, MASTL, ARHGEF2, PHF3, FSAF1, MLH1, BCAR1, CTU2, CDKN2A, LIMD1, PRUNE1, GPKOW, CENPC, KPNA5, NSRP1, ZC3H14, NUDT21, FOXA1, POLD1, SFSWAP, CEBPB, AP1M1, CTCF, OTUD5, TJP2, ACTR1A, ATRX, TSLIG3A, DCUN1D5, LSM3, ARFGAP3, RIPK2, SF3B2, DOLK, ATF7, YIPF5, ATP5MF, U2SURP, ZC3H4, UPF1, TOE1, GATA4, KIFC1, LIMA1, SPATS2L, POLDIP2, FEN1, TXNL4A, CHRAC1, RANBP3, PFAS, LANCL1, SLC4A1AP, TWF1, PARP14, VTA1, PIAS4, SKP1, CENPP, PSPC1, PSIP1, GPALPP1, CNOT1, ARK2N, LARP4B, RFC5, RING1, MED1, EPHA2, DYNC1LI2, CDKN2AIP, SUPT16H, UBFD1, DCK, PDLIM7, ELP1, FNBP4, NFATC2, GNA11, HCCS, JMJD6, KATNBL1, ACAA1, BRIX1, JPT2, NMD3, DRAP1, ARID1A, POLR1E, MAP7D1, SUGT1, RAB9A, DROSHA, TTC1, IL1RN, EDC3, DEK, TBCD, PPP2R2A, ELOVL1, NEDD4, SMARCA2, BOD1L1, INTS4, CGN, API5, BRD2, CACYBP, PEBP1, MCMBP, IMMT, CWC27, DAPK3, KRTCAP2, MVD, CENPI, BUD23, SEC16A, AAMDC, EIF3M, MIS18A, RBM5, LPCAT3, CD34, TPPP, UBR5, NCOA1, PMPCB, PEF1, DNAJC7, WDR44, MARS1, EXOSC10, KPNA1, ISYNA1, MED13, CPSF1, NFIC, GNL3, AFF4, CPT1A, LONP2, GTF2F1, XPO7, IDI1, PLS1, NPLOC4, ERBIN, TAX1BP3, IRF2BP1, NCKAP1, DUSP3, KAT7, ERCC4, FIP1L1, BOLA2B, PPFIBP1, UTRN, ZFC3H1, GNPAT, LENG8, VKORC1L1, QRICH1, ARMCX3, RABGAP1L, BCKDHB, NUB1, ZNF75D, PPP5C, CPSF4, CD46, SUZ12, BRWD3, TIAL1, MPC2, SELENBP1, RRP1B, CHEK1, SMN2, PFN2, CHTF18, BCCIP, RBM45, CASP3, PREP, LLGL1, CRIP1, UFL1, TRIM33, SCAF11, MAGED2, KIF2C, RBM4B, NTMT1, LDLR, PTPN11, FOSL2, SCFD1, WASHC5, APRT, SRSF5, ST13, PGM1, IWS1, METTL26, NXN, CCDC25, ATE1, ERI1, SAMHD1, PTPN1, CYRIB, DBNL, AP3S1, TNS1, CMTR1, AIFM2, ZNF787, POLA1, ADO, WBP4, ATXN10, HPRT1, PPP1R8, PTRH2, PRR12, DDX24, PRC1, SRP68, NCAPG, RFC4, ADARB1, MTOR, AP1S1, LRRC40, GPX8, SLC16A1, NOL6, PRPF31, RBM15, ZFP91, TIA1, THAP11, RDH11, YES1, MCM10, ITGB1, GPATCH8, PPP1R14B, CISD2, SOD1, PPP1R2, ZFAND3, TERF2IP, NCBP2, ZMIZ2, INTS10, ITPA, MED4, MAP7D3, SAE1, LRWD1, TIMELESS, RPRD1A, PRKAG1, CTNNBL1, QARS1, ATPAF2, XRN1, PSME3, CETN2, DTYMK, TSPYL1, RPA1, AFDN, VMP1, RPF2, MAPK9, PHIP, RAP2C, LPP, GNA13, TAF6L, MYEF2, PNO1, ESYT1, MAPRE1, FBXO7, SMC5, CDC20, ATXN2, SDHA, SEH1L, RPRD1B, ERMP1, DNAJA2, CRTAP, DOHH, ZRANB2, DAP3, DDX47, PRKAA1, CSNK1A1, PAWR, PPFIA1, SNRPB2, TNPO1, FRG1, NUP205, BYSL, QSER1, MIER1, SEC24C, TXNDC9, GLMN, CWF19L1, MTPN, LARP4, BAZ1B, PRMT9, SMNDC1, CDKN2B, BOP1, MAGOH, PTDSS1, MMS19, USP4, NOP58, MAP1S, NCAPD2, AK4, NELFB, DOCK7, HSF1, PPP4R1, UFD1, RBM47, CSTF2, TPRKB, TDP1, ABCF1, CUTA, SERPINB6, PPAT, MAPK14, COPS3, RECQL, SNX1, GATAD2B, RRBP1, BCORL1, SLC25A1, JADE3, TMEM38B, MYLK, VAPB, SHCBP1, LAP3, SON, CRKL, UBR7, MPHOSPH8, NOC4L, SF3B4, AIMP2, HAT1, TOX4, COPS4, RBM3, SHQ1, ZNF148, COBLL1, WDR26, NRAS, XPO6, EXOSC3, TOM1L1, TXNL1, PGP, KANK1, SLC31A1, TPX2, SEC31A, RNASEH2B, UPRT, PSMD7, LPCAT1, FOXC2, MIF, STAT5A, CIAPIN1, TFG, BRCA1, C1orf35, RBBP6, HPF1, CREB1, VPS29, USP39, SEC23B, TRA2A, PKP2, PES1, DENR, PCF11, MED25, VIRMA, FBXO38, CGGBP1, DDX54, PARK7, OTUD4, STK10, NFKB2, MAP2K3, MID1, MCU, UCHL3, PAK4, RBM8A, RPA2, CHD2, WASHC4, SMURF2, RNF113A, GPS1, KIF20B, BPTF, PRMT3, ATOX1, PAK1IP1, PALM2AKAP2, N4BP1, RNGTT, GEMIN8, ATN1, STAT5B, SF3A1, MAK16, C1orf52, PPP2CA, GTF2I, SAP30BP, LUZP1, CTBP2, CMPK1, SLC35B1, USP22, PNN, AGO2, NUP98, GNL1, RAB34, KLHDC4, RRP1, LSM14A, TBCE, TIGAR, DSC2, CENPM, BID, NXPE2, PRKCI, ZC3H13, METTL16, SEC24A, TAF15, TRIP13, AKAP17A, NFS1, EPB41, AAR2, RASA1, RAB21, NUFIP2, TRADD, POLR1F, MEMO1, CHAF1A, MX1, BBX, CBX1, CPSF7, TRIR, UBE2A, STOML2, RBPMS, ARNT, CCNB1, TASOR, SNRNP40, PPP4R2, SMAD2, SPEN, CWC15, PPWD1, GEMIN5, RAB3A, CUL2, GLYR1, RANBP10, ORC2, PHF2, SMARCD1, CDC40, ATR, GATAD2A, WBP11, ACTL6A, TTC27, AUP1, SYNPO, CRYBG1, GPATCH11, PUS7, STK38, PLRG1, NCOA3, AKAP8, MT-CO3, FH, WBP2, RSL1D1, BHLHE40, GCN1, EZH2, RRP12, MED14, TRAP1, C11orf68, LSM12, CCDC86, PAPSS1, ILKAP, CSRP1, XIAP, SMC2, CCDC97, RFC1, UBXN2B, EI24, NOP2, WDR45B, TP53, KDM1A, PPHLN1, SEC61A1, SPATA20, RAD54L2, RPS6KA4, ZNF593, EPHX1, TTLL12, WDR5, BAZ2A, PRPF40A, ARIH1, RSL24D1, SRPK1, NUP85, PTPA, LIG3, RNMT, WDR82, ZNF512, SPAG7, PPIL2, UFC1, CSTF1, RBBP5, PPP6C, ITPK1, TEX10, TRMT6, RPL29, PRRC2C, SS18, NEK9, TSLIG3B, DIAPH3, LDLRAP1, UNC45A, MORF4L1, PBK, RTN3, CAMK2D, AHCYL1, XPOT, UBXN1, GSK3B, NT5C2, AP2M1, AKT2, EIF3H, USP36, TBL3, USP15, TMPO, RPS27L, DCTN6, CTSB, GLRX3, TAGLN, CAPRIN1, WTAP, TOR1AIP1, YRDC, STAM, CDK7, DYRK1B, GNL3L, TES, THOC3, TMEM33, XPO5, PPM1G, MAGEA10, NMT2, UBE3A, ESCO2, URB1, CGAS, PSME3IP1, MRFAP1, MMAA, PDAP1, TACC1, SH3RF2, TERF2, EMG1, CTDSPL2, RAB27B, GEMIN6, RNPC3, TUFT1, NAT10, NBR1, PML, MAP1B, APIP, MPG, MED23, CBX3, OIP5, TEX15, MTREX, BUB1, HSDL1, AKAP8L, DNAJC10, UBLCP1, GTPBP1, MICOS13, IFI16, CUX1, ASH2L, KDM1B, TOPBP1, NIPSNAP2, SLC25A22, TXLNG, STON1, DHX8, HEXIM1, SNX17, UBE2J1, LRCH3, STAP2, ZC3HAV1, PABPN1, GATA6, MDN1, EDC4, LYAR, RBM42, MDC1, TUBG2, DDX41, RBM4, PUF60, FERMT1, TPPP3, MYO1E, ZNF207, TAP1, STEEP1, AP3B1, TIMM50, TAP2, MYADM, MAFF, SHTN1, RIF1, EMC1, SRA1, PTGR3, GTF2F2, EBNA1BP2, PKN2, CDC27, GSTO1, CKAP2L, C9orf78, COPZ1, HSPA12A, LSM6, FASTKD2, GSK3A, SNRPC, RNASEH2A, HDGF, RBPJ, GNB4, TTL, NCAPD3, SMARCA1, CKAP2, SUCLA2, SLC29A1, SLK, VAPA, CCNH, SMC3, PLOD3, DHX40, ACAT1, ASF1A, CLIC1, SRI, SRSF6, QNG1, YARS2, MTCH2, SNRNP200, FERMT2, KRI1, SNX24, DIPK2A, HNRNPLL, GTF2E2, DBR1, RBMS1, BRF2, ELOA, MELK, SPTLC1, EFL1, PCBP4, PLIN3, CIRBP, AKT1, WDR18, SRP72, IGF2BP3, CCDC6, LRRC47, STXBP2, FOXJ2, ADSS2, EAPP, C1orf198, ABHD11, PPA2, TRIP6, PRKCA, MYDGF, CELF2, LONP1, WDFY1, IPO4, EEFSEC, PTPN12, MAIP1, BAZ1A, TMEM147, POLR1G, SNX2, BAIAP2, SLC25A15, SHC1, DGCR8, RNF25, POLD2, HMGB1, NELFA, RPS21, RAB11FIP5, POLR3G, MED30, COPS2, PIWIL4, CHORDC1, RPP30, PCYT2, ATP5PD, IL18, MBD1, ZC3H11A, ZBTB7A, RECQL5, DICER1, GPD2, ZNF638, EP300, PTPN2, CDYL2, EPB41L5, SAP18, PAPOLA, POC1A, TOR1B, LCLAT1, BAG4, MON2, EFTUD2, CORO2A, LRRC1, TANC1, TGM2, PRCC, SMARCAL1, NOSIP, SMC1A, NDUFA10, HMGN5, CCDC141, CTNND1, PFKFB3, UBE2E1, NSF, TRIM28, WDR76, CKAP5, NCOA2, KATNAL2, NUCKS1, MAPKAPK2, NOL11, NMRAL1, AGPS, G6PD, RTCB, GTF2B, DNAJB4, PAPOLG, SIN3A, SETD2, GRB2, XRN2, CHEK2, ZNF281, RXRB, ITCH, PARP12, JUND, DNM1L, PHF6, CMAS, CIAO1, ARHGAP29, AURKB, NAE1, NUBP2, EZH1, TBL1XR1, TLR3, PAXBP1, MRE11, RNF40, DNMT1, TAF2, AP3M1, MTA1, BRD7, NUP50, SRRM1, CSK, SLTM, SFXN3, PRPF8, MYO15B, NUP133, POGZ, HSDL2, NEK1, YAP1, DIDO1, FOXL2, CAST, SCYL1, RCC2, MBD2, UBA3, NEDD8, RAP2A, ORC3, NXF1, DDX52, FNDC3B, PQBP1, GART, ALKBH5, GGCT, CLASP1, AP3D1, TRMT5, DSN1, BMI1, SNW1, XRCC4, VBP1, CPSF3, RACGAP1, ERCC2, CYSRT1, HACD3, ZNF462, RBM27, RBM26, MEIS3, PCCB, NUDT9, PRMT1, ASMTL, NCLN, ABR, FKBP1A, PRPF6, ELOC, INCENP, UBP1, SLC75A1, BAG6, TRMT1, RBM22, ABCF2, PPIG, PHAX, PYROXD1, PMS1, CASP6, SMAP2, PRPF19, HGS, LEMD3, RBM12, WDR55, PSMF1, MED17, RRAGA, SOX9, DHX29, RAB32, FANCI, RFC3, P4HA1, RNPS1, CDC37L1, GOPC, USP48, FOXK2, KIF23, FKBP4, TJP1, PLS3, ZZZ3, NUP210, LAS1L, SETD1A, PPP1R10, ZNF609, PVR, PRKAR2A, PPP6R1, HADHA, TOP3A, FTO, YY1, EED, TLK2, SSRP1, CEP55, KIF5B, PRPF4, COIL, STIP1, NOP16, ANKLE2, WAC, CRK, OTUD7B, DPH1, PMM2, TXLNA, HDGFL3, PHPT1, SUGP1, RTRAF, TCF3, POLR2H, DLGAP5, EIF4E, RTF2, ATAD1, RAD23B, HMG20A, CLPTM1, CDC73, SURF4, RANBP1, PDCL3, SLC12A4, PPP4C, WDR33, NUDCD1, BAG1, KHDC4, SNX9, PHC2, THUMPD3, CLASRP, NUBP1, RIMOC1, NCOR1, MT-CO1, MIDEAS, GTF3C2, PBDC1, USF1, GGACT, NUP188, TTC19, TP53BP1, MAP3K20, MKI67, EHMT2, AAAS, PXN, POLA2, PELO, NFYC, BUB3, DUSP11, HDDC2, HSPH1, FOSL1, AHCTF1, PIAS1, MSL3, RBM17, DENND10, EIF1B, NFATC2IP, AKAP1, KIF22, STT3B, GRPEL1, MPP1, TRMT2A, HEATR6, EIF6, UGGT1, SND1, ARL1, FAM120B, RPRD2, WAPL, SCD
Column: Table_4.XLSX-annotation-Unnamed_2

Paper: PMC11263210
